Source: Rummagene, which extracts columns of genes from supplementary tables. Genes are given as human symbols even where the study used another organism, and not in the table's order.

Genes (11): ABL1, AKT1, AKT3, BRAF, CDK4, EGFR, GNAS, KIT, MET, NRAS, PDGFRA
Column: oncotarget-07-22543.nxml--Unnamed_6
Caption: Overall, mutations were detected in 3**4**  Mutation distribution across breast cancer samplesRETKITPIK3CACDK4METKRAS

Genes (10): ABL1, AKT1, CDK4, EGFR, KIT, KRAS, MET, PDGFRA, PIK3CA, RET
Column: oncotarget-07-22543.nxml--Gene
Caption: Overall, mutations were detected in 3**4**  Mutation distribution across breast cancer samplesRETKITPIK3CACDK4METKRAS

Genes (6): CDK4, KIT, KRAS, MET, PIK3CA, RET
Column: oncotarget-07-22543.nxml--Gene_1
Caption: Overall, mutations were detected in 3**4**  Mutation distribution across breast cancer samplesRETKITPIK3CACDK4METKRAS

Paper: PMC5008380
